Paper: PMC10240717
Gene lists read by software from the paper's tables and supplementary files (Rummagene). Names were converted to human gene symbols, whatever the organism studied; row order is not kept.

Column: 12885_2023_11011_MOESM1_ESM.docx-0-Supplementary_Table_1_Information_about_biomarkers
Caption: Immunohistochemical staining method was used to explore the expression of biomarkers including CAF markers (CD**1**)  Additional file 1: Supplementary Table 1. Information about biomarkers
Genes (6): ALDH1A1, C5AR2, CD44, FAP, LGR5, MME
